Paper: PMC7649742
Source: Rummagene, which extracts columns of genes from supplementary tables. Genes are given as human symbols even where the study used another organism, and not in the table's order.

Column: fmolb-07-584053.nxml--Unnamed_0; Table_1.docx-0-Unnamed_0
Caption: (LIG4 and NHEJ1) NHEJ pathway genes, in tumor tissues compared to the normal tissues (**Table 1**)  Expression of NHEJ pathway genes in colon cancer determined by Oncomine analysisGene NameXRCC6XRCC5PRKDCXRCC4LIG4NHEJ1PAXX
Genes (7): LIG4, NHEJ1, PAXX, PRKDC, XRCC4, XRCC5, XRCC6
